Paper: PMC13773776
Source: Rummagene, which extracts columns of genes from supplementary tables. Genes are given as human symbols even where the study used another organism, and not in the table's order.

Column: Table1.xlsx-ssGSEA_GeneSets-gene
Genes (1455): A2M ABCA1 ABCF2 ABI1 ABI3BP ACACA ACKR3 ACLY ACP1 ACSL3 ACTA2 ACTB ACTG1 ACTN1 ACTN4 ACTR2 ACTR3 ACTR3B ACTR3C ACVR1 ACVR1B ACVR2A ACVRL1 ADAM12 ADD3 ADGRE1 ADIPOR2 ADM ADORA2B ADRM1 AFDN AHR AK4 AKT1 AKT2 AKT3 ALCAM ALDOA AMOT AMOTL1 AMOTL2 ANGPT1 ANGPT2 ANGPT4 ANPEP APC APLNR APLP1 APOH APP AQP9 AREG ARHGAP17 ARHGAP35 ARHGAP5 ARHGEF18 ARHGEF2 ARID4B ARPC1A ARPC1B ARPC2 ARPC3 ARPC4 ARPC5 ARPC5L ASNS ATF2 ATF3 ATF4 ATF6B ATP2A2 ATP2B1 ATP2C1 ATP5MC1 ATP6V1D AURKA AXL B4GALT1 B4GALT5 BAD BAIAP2 BAK1 BASP1 BCAR1 BCAR3 BCAT1 BCL2 BCL2A1 BCL2L1 BCL2L11 BCL3 BCL6 BDKRB1 BDNF BEST1 BGN BHLHE40 BIRC2 BIRC3 BMP1 BMP2 BMPR1A BMPR2 BRAF BRCA1 BST2 BTG1 BTG2 BTG3 BUB1 BUB1B-PAK6 C3AR1 C5AR1 C8orf44-SGK3 CACNA1D CACYBP CADM1 CADM3 CALCRL CALD1 CALR CALU CANX CAP2 CAPG CAPN2 CASP9 CAV1 CAV2 CAV3 CBL CCL17 CCL2 CCL20 CCL22 CCL24 CCL4 CCL5 CCL7 CCN1 CCN2 CCND1 CCND2 CCND3 CCNE1 CCNE2 CCNF CCNG1 CCNL1 CCR1 CCR7 CCRL2 CCT6A CD14 CD19 CD1A CD1B CD1C CD1D CD1E CD2 CD22 CD226 CD274 CD276 CD28 CD34 CD36 CD38 CD4 CD40 CD40LG CD44 CD48 CD55 CD58 CD59 CD6 CD69 CD70 CD80 CD82 CD83 CD86 CD8A CD8B CD8B2 CD9 CD99 CD99L2 CDC25A CDC37 CDC42 CDH1 CDH11 CDH15 CDH2 CDH3 CDH4 CDH5 CDH6 CDK2 CDK4 CDK6 CDK9 CDKN1A CDKN1B CDKN1C CEBPB CEBPD CFLAR CFP CFTR CGN CGNL1 CHAD CHRM1 CHRM2 CHST2 CHUK CLCF1 CLDN1 CLDN10 CLDN11 CLDN14 CLDN15 CLDN16 CLDN17 CLDN18 CLDN19 CLDN2 CLDN20 CLDN22 CLDN23 CLDN24 CLDN25 CLDN3 CLDN34 CLDN4 CLDN5 CLDN6 CLDN7 CLDN8 CLDN9 CLEC5A CMKLR1 CNTFR CNTN1 CNTN2 CNTNAP1 CNTNAP2 COL11A1 COL12A1 COL16A1 COL1A1 COL1A2 COL2A1 COL3A1 COL4A1 COL4A2 COL4A3 COL4A4 COL4A5 COL4A6 COL5A1 COL5A2 COL5A3 COL6A1 COL6A2 COL6A3 COL6A5 COL6A6 COL7A1 COL8A2 COL9A1 COL9A2 COL9A3 COLGALT1 COMP COPA COPS5 CORO1A CRB3 CREB1 CREB3 CREB3L1 CREB3L2 CREB3L3 CREB3L4 CREB5 CREBBP CRK CRKL CRLF1 CRLF2 CRTC2 CSF1 CSF1R CSF2 CSF2RA CSF2RB CSF3 CSF3R CSH1 CSH2 CSNK2A1 CSNK2A2 CSNK2A3 CSNK2B CTH CTHRC1 CTLA4 CTNNA1 CTNNA2 CTNNA3 CTNNB1 CTNND1 CTSC CTTN CX3CL1 CXCL1 CXCL10 CXCL11 CXCL12 CXCL13 CXCL2 CXCL3 CXCL6 CXCL8 CXCL9 CXCR4 CXCR6 CYB5B CYBA CYBB CYP51A1 DAB2 DAPP1 DCBLD2 DCN DDIT3 DDIT4 DDX39A DENND5A DHCR24 DHCR7 DHFR DIAPH1 DKK1 DLG1 DLG2 DLG3 DNAJB4 DNTT DOCK1 DPYSL3 DRAM1 DST DUSP1 DUSP2 DUSP4 DUSP5 EBI3 EBP ECM1 ECM2 EDEM1 EDIL3 EDN1 EEF1E1 EFEMP2 EFNA1 EFNA2 EFNA3 EFNA4 EFNA5 EGF EGFR EGLN3 EGR1 EGR2 EGR3 EHD1 EIF1 EIF2AK2 EIF2S2 EIF4B EIF4E EIF4E1B EIF4E2 EIF4EBP1 ELK1 ELN ELOVL5 ELOVL6 EMP3 ENG ENO1 ENO2 EP300 EPB41L4B EPHA2 EPO EPOR EPRS1 ERBB2 ERBB3 ERBB4 EREG ERO1A ESAM ETF1 ETS2 EZR F11R F2R F2RL1 F3 FADS1 FADS2 FAP FARP2 FAS FASLG FBLN1 FBLN2 FBLN5 FBN1 FBN2 FDXR FER FERMT2 FFAR2 FGF1 FGF10 FGF16 FGF17 FGF18 FGF19 FGF2 FGF20 FGF21 FGF22 FGF23 FGF3 FGF4 FGF5 FGF6 FGF7 FGF8 FGF9 FGFR1 FGFR2 FGFR3 FGFR4 FGL2 FJX1 FKBP1A FKBP2 FLNA FLNB FLNC FLT1 FLT3 FLT3LG FLT4 FMOD FN1 FNTA FOS FOSB FOSL1 FOSL2 FOXC2 FOXO3 FPR1 FSTL1 FSTL3 FUCA1 FURIN FUT4 FYN FZD5 FZD8 G0S2 G6PC1 G6PC2 G6PC3 G6PD GABBR1 GADD45A GADD45B GAPDH GAS1 GATA4 GBE1 GCH1 GCLC GEM GFPT2 GGA2 GH1 GH2 GHR GJA1 GLA GLG1 GLIPR1 GLRX GMPS GNA15 GNAI1 GNAI2 GNAI3 GNB1 GNB2 GNB3 GNB4 GNB5 GNG10 GNG11 GNG12 GNG13 GNG2 GNG3 GNG4 GNG5 GNG7 GNG8 GNGT1 GNGT2 GOT1 GP1BA GPC1 GPC3 GPI GPR132 GPR183 GPX7 GRB2 GREM1 GSK3B GSR GTF2H1 GYS1 GYS2 HAS2 HAX1 HBEGF HCLS1 HDAC1 HES1 HGF HIF1A HIPK2 HK2 HLA-A HLA-B HLA-C HLA-DMA HLA-DMB HLA-DOA HLA-DOB HLA-DPA1 HLA-DPB1 HLA-DQA1 HLA-DQA2 HLA-DQB1 HLA-DRA HLA-DRB1 HLA-DRB3 HLA-DRB4 HLA-DRB5 HLA-E HLA-F HLA-G HMBS HMGCR HMGCS1 HMOX1 HPN HPRT1 HRAS HRH1 HSP90AA1 HSP90AB1 HSP90B1 HSPA4 HSPA5 HSPA9 HSPD1 HSPE1 HTRA1 IBSP ICAM1 ICAM2 ICAM3 ICAM4 ICOS ICOSLG ID1 ID2 ID3 IDH1 IDI1 IER2 IER3 IER5 IFI30 IFIH1 IFIT2 IFITM1 IFNA1 IFNA10 IFNA13 IFNA14 IFNA16 IFNA17 IFNA2 IFNA21 IFNA4 IFNA5 IFNA6 IFNA7 IFNA8 IFNAR1 IFNAR2 IFNB1 IFNGR1 IFNGR2 IFRD1 IGF1 IGF1R IGF2 IGFBP2 IGFBP3 IGFBP4 IGFBP5 IGH IGSF11 IGSF5 IKBKB IKBKG IL10 IL10RA IL10RB IL12B IL12RB1 IL13RA1 IL15 IL15RA IL17RA IL17RB IL18 IL18R1 IL18RAP IL1A IL1B IL1R1 IL1R2 IL2 IL23A IL2RA IL2RB IL2RG IL3 IL32 IL3RA IL4 IL4R IL6 IL6R IL6ST IL7 IL7R IL9R ILK IMMT INHBA INHBE INS INSIG1 INSR IQGAP1 IRAK2 IRF1 IRF7 IRF9 IRS1 IRS2 ITGA1 ITGA10 ITGA11 ITGA2 ITGA2B ITGA3 ITGA4 ITGA5 ITGA6 ITGA7 ITGA8 ITGA9 ITGAL ITGAM ITGAV ITGB1 ITGB2 ITGB3 ITGB4 ITGB5 ITGB6 ITGB7 ITGB8 ITK JAG1 JAG2 JAK1 JAK2 JAK3 JAM2 JAM3 JUN JUNB KCNA3 KCNJ2 KCNJ8 KCNMB2 KDM6B KDR KIF1B KIT KITLG KLF10 KLF2 KLF4 KLF6 KLF9 KRAS KYNU L1CAM LAMA1 LAMA2 LAMA3 LAMA4 LAMA5 LAMB1 LAMB2 LAMB3 LAMB4 LAMC1 LAMC2 LAMC3 LAMP3 LCK LCP2 LDHA LDLR LEF1 LEFTY2 LEPR LGALS1 LGMN LIF LITAF LLGL1 LLGL2 LMO7 LOX LOXL1 LOXL2 LPAR1 LPAR2 LPAR3 LPAR4 LPAR5 LPAR6 LPL LRP1 LRPAP1 LRRC15 LRRC4 LRRC4B LRRC4C LTA LTA4H LTB LTBP2 LTBR LUM LY6E LYN M6PR MADCAM1 MAFF MAG MAGEE1 MAGI1 MAGI2 MAP2K1 MAP2K2 MAP2K3 MAP2K7 MAP3K1 MAP3K5 MAP3K7 MAP3K8 MAPK1 MAPK10 MAPK11 MAPK12 MAPK13 MAPK14 MAPK3 MAPK8 MAPK9 MARCKS MARCO MARVELD2 MARVELD3 MATN2 MATN3 MCL1 MCM2 MCM4 MCM7 MDM2 ME1 MEFV MEP1A MEST MET MFAP5 MGP MICALL2 MLLT11 MLST8 MMP1 MMP14 MMP2 MMP3 MMP9 MPDZ MPP4 MPZ MPZL1 MSC MSN MSR1 MSX1 MTCP1 MTHFD2 MTHFD2L MTOR MXD1 MXRA5 MYB MYC MYD88 MYH10 MYH11 MYH14 MYH9 MYL10 MYL11 MYL12A MYL12B MYL2 MYL5 MYL6 MYL6B MYL7 MYL9 MYLK MYLK2 MYLK3 MYLK4 NAMPT NCAM1 NCAM2 NCF1 NCF2 NCF4 NCOR2 NDP NECTIN1 NECTIN2 NECTIN3 NECTIN4 NEDD4 NEDD4L NEGR1 NEO1 NF2 NFASC NFAT5 NFE2L2 NFIL3 NFKB1 NFKB2 NFKBIA NFKBIB NFKBIE NFYC NGF NGFR NHERF1 NIBAN1 NID2 NINJ1 NLGN1 NLGN2 NLGN3 NLGN4X NLGN4Y NLK NLRP3 NMI NMT1 NMUR1 NNMT NOD2 NOG NOS3 NOTCH2 NPFFR2 NR4A1 NR4A2 NR4A3 NRAS NRCAM NRP1 NRXN1 NRXN2 NRXN3 NT5E NTF3 NTF4 NTM NTNG1 NTNG2 NTRK1 NTRK2 NUFIP1 NUP205 NUPR1 OCLN OLR1 OPRK1 OSM OSMR OXTR P2RX4 P2RX7 P2RY2 P3H1 P4HA1 PAK1 PAK2 PAK3 PAK4 PAK5 PAK6 PALS1 PANX1 PARD3 PARD6A PARD6B PARD6G PARVA PARVB PARVG PATJ PCDH7 PCK1 PCK2 PCNA PCOLCE PCOLCE2 PDAP1 PDCD1 PDCD1LG2 PDE4B PDGFA PDGFB PDGFC PDGFD PDGFRA PDGFRB PDK1 PDLIM4 PDLIM5 PDPK1 PDPN PECAM1 PER1 PF4 PFKFB3 PFKL PFN2 PGF PGK1 PGLYRP1 PGM1 PHGDH PHLDA1 PHLDA2 PHLPP1 PHLPP2 PIK3AP1 PIK3CA PIK3CB PIK3CD PIK3CG PIK3R1 PIK3R2 PIK3R3 PIK3R5 PIK3R6 PIM1 PIP5K1A PIP5K1B PIP5K1C PITPNB PKN1 PKN2 PKN3 PLA2G2A PLAU PLAUR PLCG1 PLCG2 PLEK PLK1 PLK2 PLOD1 PLOD2 PLOD3 PLPP3 PMEPA1 PMP22 PNO1 PNP PNRC1 POLR3G POPDC1 POSTN PPA1 PPIA PPIB PPM1A PPP1CA PPP1CB PPP1CC PPP1R12A PPP1R12B PPP1R12C PPP1R15A PPP2CA PPP2CB PPP2R1A PPP2R1B PPP2R2A PPP2R2B PPP2R2C PPP2R2D PPP2R3A PPP2R3B PPP2R3C PPP2R5A PPP2R5B PPP2R5C PPP2R5D PPP2R5E PRDX1 PRG2 PRKAA1 PRKAA2 PRKAB1 PRKAB2 PRKACA PRKACB PRKACG PRKAG1 PRKAG2 PRKAG3 PRKCA PRKCB PRKCE PRKCG PRKCI PRKCZ PRL PRLR PROK2 PRRX1 PRSS2 PSAT1 PSEN1 PSMA3 PSMA4 PSMB5 PSMC2 PSMC4 PSMC6 PSMD12 PSMD13 PSMD14 PSME3 PSMG1 PSPH PTAFR PTEN PTGER2 PTGER4 PTGIR PTGS2 PTHLH PTK2 PTK2B PTPN1 PTPN11 PTPN2 PTPN6 PTPRB PTPRC PTPRE PTPRF PTPRJ PTPRM PTX3 PVR PXN QDPR QSOX1 RAB13 RAB1A RAB31 RAB8A RAB8B RAC1 RAC2 RAC3 RAF1 RAP1A RAP1B RAP2C RAPGEF1 RAPGEF2 RAPGEF3 RAPGEF4 RAPGEF6 RASGRF1 RASGRP1 RASSF5 RBL2 RCAN1 RDH11 RDX REG1A REL RELA RELB RELN RGS1 RGS16 RGS4 RHEB RHOA RHOB RHOG RHOH RIGI RIPK2 RIT1 RNF144B RNF19B ROCK1 ROCK2 ROS1 RPA1 RPN1 RPS6 RPS6KB1 RPS6KB2 RPTOR RRM2 RRP9 RTP4 RUNX1 RXRA S100A4 SAT1 SC5D SCARF1 SCD SCG2 SCN1B SCRIB SDC1 SDC2 SDC3 SDC4 SDF2L1 SEC11A SELE SELENOS SELL SELP SELPLG SEMA4D SERP1 SERPINA5 SERPINB2 SERPINB8 SERPINE1 SERPINE2 SERPINH1 SFRP1 SFRP4 SGCB SGCD SGCG SGK1 SGK2 SGK3 SGMS2 SHC1 SHC2 SHC3 SHC4 SHMT2 SIGLEC1 SIK1 SIPA1 SKAP2 SKI SKIL SLA SLAMF1 SLC11A2 SLC16A6 SLC1A2 SLC1A4 SLC1A5 SLC20A1 SLC28A2 SLC2A1 SLC2A3 SLC2A6 SLC31A1 SLC31A2 SLC37A4 SLC4A4 SLC6A6 SLC6A8 SLC7A1 SLC7A11 SLC7A2 SLC7A5 SLCO2A1 SLIT2 SLIT3 SMAD1 SMAD3 SMAD4 SMAD6 SMAD7 SMURF1 SMURF2 SNAI1 SNAI2 SNN SNTB1 SOCS1 SOCS3 SOD2 SORBS1 SORD SOS1 SOS2 SPARC SPHK1 SPN SPOCK1 SPP1 SPSB1 SPTBN1 SQLE SQSTM1 SRC SRD5A1 SRI SSR1 SSX2IP STAB1 STAM2 STARD4 STAT1 STAT2 STAT3 STAT5A STC1 STIP1 STK11 SYK SYMPK SYNPO SYTL2 TACR1 TACR3 TAGLN TANK TAP1 TAPBP TBK1 TCEA1 TCF7 TCF7L1 TCF7L2 TCL1A TCL1B TEK TES TFPI2 TFRC TGFA TGFB1 TGFBI TGFBR1 TGFBR2 TGFBR3 TGIF1 TGM2 THBD THBS1 THBS2 THBS3 THBS4 THEM4 THY1 TIAM1 TIGIT TIMP1 TIMP3 TIPARP TJAP1 TJP1 TJP2 TJP3 TLN1 TLN2 TLR1 TLR2 TLR3 TLR4 TM7SF2 TMEM97 TNC TNF TNFAIP2 TNFAIP3 TNFAIP6 TNFAIP8 TNFRSF11B TNFRSF12A TNFRSF1A TNFRSF1B TNFRSF21 TNFRSF9 TNFSF10 TNFSF15 TNFSF9 TNIP1 TNIP2 TNN TNR TNXB TOMM40 TP53 TPBG TPI1 TPM1 TPM2 TPM4 TRAF1 TRIB1 TRIB3 TRIM33 TRIP10 TSC1 TSC2 TSC22D1 TUBA1A TUBA1B TUBA1C TUBA3C TUBA3D TUBA3E TUBA4A TUBA8 TUBAL3 TUBB2A TUBG1 TXK TXNRD1 TYK2 UBE2D3 UCHL5 UFM1 UNG USO1 VASP VAV1 VAV2 VAV3 VCAM1 VCAN VCL VEGFA VEGFB VEGFC VEGFD VIM VIP VLDLR VSIR VTCN1 VTN VWF WARS1 WAS WASF1 WASF2 WASF3 WASL WHAMM WIPF1 WNT5A WWTR1 XBP1 XIAP YBX3 YES1 YKT6 YRDC YWHAB YWHAE YWHAG YWHAH YWHAQ YWHAZ ZBTB10 ZC3H12A ZFP36 ZYX

Column: Table1.xlsx-Figure4B_Log2CPM-GeneID; Table1.xlsx-Figure4B_Log2CPM-GeneSymbol; Table1.xlsx-Figure4B_RowZ-gene; Table1.xlsx-Strict_Reversal_Genes-GeneID; Table1.xlsx-Strict_Reversal_Genes-GeneSymbol
Genes (10): ADM2 DMBT1 FBLN2 FER1L6 JDP2 LDLR POSTN TERT WFDC3 ZDHHC11

Column: Table1.xlsx-Figure4D_Effects-gene
Genes (15): AKT1 ANGPT2 CDH5 CLDN5 CXCL1 CXCL8 ICAM1 OCLN PECAM1 PIK3CA PLVAP PTEN SELE TJP1 VCAM1
